Paper: PMC4191900
Gene lists read by software from the paper's tables and supplementary files (Rummagene). Names were converted to human gene symbols, whatever the organism studied; row order is not kept.

Column: v1.xml-Table_1-Kinase_Gene
Genes (13): ABL1, ABL2, CRLF2, CSF1R, DGKH, EPOR, IL2RB, JAK2, NTRK3, PDGFRB, PTK2B, TSLP, TYK2
